Gene lists read by software from the paper's tables and supplementary files (Rummagene). Names were converted to human gene symbols, whatever the organism studied; row order is not kept.

Genes (17): WWP2 ANKH ADAM17 TCF7L2 MMP13 ATG7 SOX4 FGF14 TAB3 SOX9 GDF5 NUDT1 FRS2 BMP2 HMGB1 CXCL12 BCL2
Column: fendo-13-1081185.pdf-4-SIRT1_NF-kB

Paper: PMC9772433
